Paper: PMC10724901
Gene lists read by software from the paper's tables and supplementary files (Rummagene). Names were converted to human gene symbols, whatever the organism studied; row order is not kept.

Column: 12917_2023_Article_3836.nxml--Items
Caption: As shown in Table **5**  Effect of dietary Gln on main pattern recognition receptors in innate immune related signaling pathways and regulation of broiler chickens infected with Salmonella pullorum0.5d 4NOD1TLR2TLR4MDA5DAILGP2MAVSd 7d 14d 21
Genes (7): DHX58, IFIH1, MAVS, NOD1, TLR2, TLR4, ZBP1
